Gene lists read by software from the paper's tables and supplementary files (Rummagene). Names were converted to human gene symbols, whatever the organism studied; row order is not kept.

Genes (60): ASTL, BMP15, BRCA2, BTG4, C1orf146, CDC20, DIS3, DMC1, FANCM, FBXO43, FIGLA, FSHR, GDF9, GNRHR, HFM1, HROB, KASH5, KISS1R, LHCGR, MAD2L1BP, MCM8, MCM9, MCMDC2, MEI1, MEI4, MEIOB, MEIOSIN, MOS, MSH4, MSH5, NANOS3, NLRP2, NLRP5, NOBOX, NUP107, OOEP, PABPC1L, PADI6, PANX1, PATL2, POF1B, PSMC3IP, REC114, REC8, SOHLH1, SPATA22, SPIDR, STAG3, STRA8, SYCE1, TLE6, TOP6BL, TRIP13, TUBB8, WEE2, XRCC2, ZP1, ZP2, ZP3, ZSWIM7
Column: CGE-108-179-s001.docx-0-Gene

Paper: PMC12215214
